Paper: PMC11440503
Source: Rummagene, which extracts columns of genes from supplementary tables. Genes are given as human symbols even where the study used another organism, and not in the table's order.

Column: jm4c00869_si_001.pdf-7-Atom_2
Genes (5): C9, C4A, C5, C7, C12orf57

Column: jm4c00869_si_001.pdf-8-C23
Genes (8): C7, C4A, CKLF, C9, C2, C6, PLAC8, C3

Column: jm4c00869_si_001.pdf-10-C30
Genes (9): C2, CKLF, PLAC8, C3, C5, C4A, C7, NUCLEOLIN, C9
